Paper: PMC5829164
Gene lists read by software from the paper's tables and supplementary files (Rummagene). Names were converted to human gene symbols, whatever the organism studied; row order is not kept.

Column: 41598_2018_Article_22109.nxml--Gene
Caption: Total tibial growth plate RNA was extracted using the TRIzol reagent (#**1**)  Primers used for qRT-PCR analysisFGAPDHFGF2FGFR1VEGFAVEGFR1VEGFR2Ang1Ang2Tie2PDGF-BBPDGFR-βOPGRANKL
Genes (8): GAPDH TNFSF11 FGF2 VEGFA KDR FLT1 TNFRSF11B FGFR1
